Paper: PMC12635080
Source: Rummagene, which extracts columns of genes from supplementary tables. Genes are given as human symbols even where the study used another organism, and not in the table's order.

Column: 41467_2025_65020_MOESM3_ESM.xlsx-Supplementary_Data_1-gene_name
Genes (1683): A2ML1 AAAS AARS1 AARS2 ABAT ABCA1 ABCA12 ABCA2 ABCA3 ABCA7 ABCB11 ABCB4 ABCB6 ABCC6 ABCC8 ABCC9 ABHD12 ABHD14A-ACY1 ABHD16A ACACA ACAD8 ACAD9 ACADM ACADS ACADSB ACADVL ACAT1 ACBD5 ACE ACO2 ACOX1 ACP5 ACSF3 ACTB ACTG1 ACTN1 ACTN4 ACVR2B ACVRL1 ACY1 ADA ADA2 ADAM17 ADAMTS10 ADAMTS13 ADAMTS17 ADAMTS2 ADAMTS4 ADAMTS5 ADAR ADCY1 ADCY3 ADGRV1 ADK ADM ADSL AEBP1 AFG2B AFG3L2 AGAP1 AGK AGL AGPAT2 AGPS AGT AGTPBP1 AGTR1 AHI1 AICDA AIMP1 AIP AK2 AKAP3 AKAP8 AKAP8L AKAP9 AKR1C2 AKR1D1 AKR1E2 AKT1 AKT3 ALDH1L1 ALDH2 ALDH3A2 ALDH4A1 ALDH6A1 ALDH7A1 ALG1 ALG8 ALK ALOX15 ALOXE3 ALPK1 ALPL ALS2 ALX4 AMN AMPD2 AMPD3 AMT ANG ANK2 ANKH ANKIB1 ANKLE2 ANKRD11 ANKRD26 ANKS6 ANO10 ANO5 ANO6 ANTXR1 ANTXR2 ANXA4 AP1S3 AP3B2 AP4B1 AP4M1 AP5Z1 APC APOA5 APOL1 APOL3 APP APPL1 AQP2 ARFGEF2 ARHGAP45 ARHGDIA ARHGDIG ARHGEF4 ARHGEF9 ARID1A ARID1B ARID2 ARL13B ARL3 ARL6IP1 ARMC5 ARMC9 ARSA ARSB ASAH1 ASCL1 ASNS ASPH ATCAY ATIC ATL1 ATM ATP1A2 ATP2A1 ATP2A2 ATP2A3 ATP2C1 ATP6V0A2 ATP6V0A4 ATP7B ATP8A2 ATP8B1 ATP8B3 ATRIP AXIN1 AXIN2 AZIN2 B3GALNT2 B3GAT3 B9D2 BAP1 BARD1 BBS1 BBS2 BBS5 BBS9 BCAP31 BCAR1 BCKDHA BCKDHB BCL11A BDNF BEX2 BHLHA9 BICC1 BICD2 BIN1 BLOC1S6 BMP1 BMP4 BMPER BMPR2 BPNT2 BRCA1 BRCA2 BRD2 BRD4 BRD9 BRIP1 BRK1 BSG BSND BTD C10orf105 C12orf43 C12orf57 C17orf100 C17orf107 C19orf12 C19orf44 C1S C1orf122 C2CD3 C3 C4orf50 C8B C9orf72 CACNA1C CACNA1H CACNA1S CACNA2D4 CACNB2 CALM3 CALR CANT1 CAPN10 CAPN3 CARD14 CARD9 CASP10 CASP8 CAV1 CAV3 CAVIN1 CBL CBS CC2D1A CCBE1 CCDC40 CCDC47 CCDC85C CCDC88C CCM2 CCND2 CCNO CCSER1 CCT5 CD151 CD177 CD274 CD2AP CD320 CD37 CD4 CD40 CD81 CDAN1 CDC37 CDCA3 CDCA7 CDH1 CDH10 CDH2 CDH7 CDIN1 CDK12 CDK13 CDK19 CDK4 CDK5RAP2 CDKL5 CDKN1B CDKN2A CDON CDT1 CEBPA CEMIP CENPO CENPT CEP250 CERKL CERS1 CFAP410 CFAP52 CFAP73 CFB CFD CFHR5 CFL2 CFTR CHAT CHCHD4 CHD2 CHD3 CHD5 CHD7 CHEK2 CHIT1 CHMP4B CHRNA2 CHRNA3 CHRNA4 CHRNB1 CHRNB4 CHRNE CHST14 CHST3 CHST6 CHSY1 CIAO3 CIB1 CIB2 CIDEB CIDEC CIITA CIP2A CISD3 CLCN1 CLCN7 CLDN19 CLN3 CLN5 CLN6 CLN8 CLPP CNGB1 CNKSR1 CNNM2 CNNM4 CNOT12 CNOT3 CNOT7 CNP CNTN1 CNTN2 CNTN6 CNTNAP1 CNTNAP2 COA3 COA6 COG5 COL11A1 COL13A1 COL18A1 COL1A1 COL24A1 COL27A1 COL5A1 COL6A2 COL6A3 COL7A1 COL9A1 COL9A2 COL9A3 COLGALT1 COLQ COPA COQ6 COQ7 COQ8B CORO7-PAM16 COX10 COX15 COX4I1 CPAMD8 CPAP CPOX CPT1A CPT1C CPZ CREB3L3 CRELD1 CRPPA CRTAP CRX CRYAA CSDE1 CSF1R CSPP1 CSTB CTC1 CTDP1 CTNS CTSA CTSC CTSD CTSF CTSZ CTU2 CUL7 CUTC CXCL12 CYB5R3 CYBA CYBC1 CYLD CYP11A1 CYP11B1 CYP11B2 CYP19A1 CYP1B1 CYP26B1 CYP2C8 CYP2U1 CYP4B1 CYP4V2 CYREN D2HGDH DAG1 DAGLA DALRD3 DARS1 DBN1 DBNL DBT DCAF17 DCAF7 DCLRE1C DCTN5 DDB1 DDB2 DDHD1 DDOST DDX11 DDX3X DEAF1 DEPDC5 DFFA DGCR6 DGKA DGUOK DHCR24 DHCR7 DHDDS DHFR DHH DHX30 DIABLO DIAPH1 DICER1 DIMT1 DIS3L2 DISP1 DLC1 DLG3 DLG4 DLG5 DLL1 DLX3 DMPK DNAAF19 DNAAF3 DNAH11 DNAH2 DNAH7 DNAI2 DNAJB2 DNM1 DNM1L DNM2 DNMT1 DNMT3A DOCK2 DOCK8 DOK2 DOK7 DPF2 DPP4 DPP6 DRC1 DRC4 DSG2 DUOX2 DUOXA2 DUSP6 DVL1 DYNC1H1 DYNC2H1 DYNC2I1 DYRK1A DYSF ECEL1 ECH1 EDNRA EDNRB EEF1A1 EEF1A2 EEF1D EEF2 EFEMP1 EGLN2 EGR2 EHMT1 EIF2B1 EIF2B3 EIF2B4 EIF4A2 EIF4G1 ELANE ELMO2 ELN ELP5 ENDOV ENGASE ENPP1 ENTR1 EPB41L3 EPG5 EPHA2 EPOR EPS8L2 EPS8L3 ERAP1 ERBB2 ERBB3 ERCC2 ERCC3 ERCC4 ERCC6 ERF ERLEC1 ERMARD ESR2 ESRRB ETFA ETFB ETFDH ETHE1 EVC EVC2 EXOSC3 EXOSC8 EXT1 EXT2 EYA1 F12 F13A1 FAH FAM120AOS FAM131A FAM131B FAM186B FAM187A FANCA FANCC FANCF FANCI FARS2 FAS FBN1 FBXO7 FBXW4 FDPS FDX2 FDXR FECH FGD4 FGF14 FGF23 FGF9 FGFR1 FGFR2 FGFR3 FGFR4 FIG4 FITM2 FLI1 FLNB FLNC FLOT2 FLT4 FLVCR1 FLVCR2 FN1 FOLR1 FOXE1 FOXH1 FOXL2 FOXRED1 FREM2 FTCD FTO FUS FXN FXR1 FZD2 FZD4 G6PC1 G6PC3 GABRA1 GABRB3 GABRG2 GAD1 GALC GALK1 GALNS GALNT3 GALT GAN GANAB GAS1 GAS2L2 GATA2 GATA4 GATB GCC2 GCK GCNT2 GDAP1 GDF1 GDF6 GEMIN4 GFAP GFPT1 GGCX GGT1 GHR GHRHR GINS1 GIPC3 GJA1 GJA3 GJB3 GJB4 GJB6 GJC2 GLE1 GLIS2 GLIS3 GLMN GLUL GLYCTK GM2A GMNN GMPPA GNA11 GNAQ GNAS GNAT1 GNB3 GNB5 GNE GNPTAB GNS GOLGA1 GOLGA2 GORAB GORASP1 GOSR2 GP6 GPR161 GPR78 GPRC5B GPSM2 GPSM3 GPX4 GRIA2 GRIK2 GRIN1 GRIN2A GRK6 GRM1 GSDME GSKIP GSTP1 GTF3C3 GTPBP2 GTPBP3 GUCA1A GUCA1B GUSB GYS1 HACE1 HADHA HADHB HARS1 HBB HBP1 HCN4 HDAC8 HECW2 HEPACAM HERC2 HES7 HEXA HGD HGS HGSNAT HIBCH HINT1 HIRA HJV HK1 HLA-DRB1 HLCS HMBS HMGCR HMX1 HNF1A HNF4A HNMT HNRNPA1 HNRNPA2B1 HNRNPH1 HNRNPM HNRNPU HOGA1 HOOK2 HOXA3 HOXB13 HOXB6 HOXD10 HOXD13 HPGD HPS6 HR HRAS HS6ST1 HSD17B4 HSD3B7 HSDL1 HSPA9 HSPB8 HSPD1 HSPE1 HTR4 HTT HUS1 HYAL1 HYDIN HYOU1 IBA57 ICOS IFNGR1 IFNLR1 IFT122 IFT140 IFT172 IFT54 IFT80 IGF1 IGF1R IGHMBP2 IKBKB IKZF5 IL11RA IL12RB1 IL16 IL17RA IL17RC IL1RN IL20RB IL2RA IL4R ILK INF2 INSR INTS11 IPO4 IQCE IRAK4 IRF1 IRF6 IRF7 IRF8 IRF9 IRX5 ISCU ISM2 ITGA2 ITGA6 ITGA7 ITGB2 ITGB3 ITPA ITPKB ITPR1 ITPR2 ITPR3 JAGN1 JAK3 JMJD7 JMJD7-PLA2G4B JMJD8 JPH2 JUP KANK1 KANSL1 KAT2A KAT6A KAT6B KAT8 KATNAL2 KBTBD13 KCNA1 KCNA2 KCNAB2 KCNC1 KCND3 KCNE1 KCNH1 KCNH2 KCNJ4 KCNJ8 KCNK3 KCNMA1 KCNQ2 KCNQ3 KCNT1 KDM2B KDM5C KDM6A KHDC4 KHK KIAA0930 KIF11 KIF1A KIF21A KIF22 KIFC2 KIRREL3 KISS1 KITLG KLC3 KLF10 KLF11 KLHL3 KLK4 KLLN KMT2B KMT2D KPTN KRAS KRIT1 KRT15 KRT5 LAMB1 LAMB3 LAMC2 LAMTOR4 LARP7 LARS1 LASP1 LBR LCTL LDB3 LDHA LDHD LDLR LDLRAD2 LDLRAP1 LFNG LGALS3BP LGI4 LHX4 LIFR LIG1 LIG3 LIG4 LINS1 LIPT1 LITAF LMAN1 LMAN2 LMBRD1 LMF1 LMNA LMNB1 LMNB2 LMOD3 LMX1B LOC128125816 LONP1 LPIN2 LRP12 LRP4 LRP5 LRPPRC LRRC8A LRRK1 LRSAM1 LSS LYZ LZTR1 MAF MAFB MAG MAGEL2 MAGI2 MALT1 MAN1B1 MANBA MAP2K1 MAP2K3 MAP3K12 MAPK10 MAPT MARK4 MARS1 MASP1 MASTL MAX MBD6 MC1R MCCC1 MCFD2 MCHR1 MCIDAS MCM2 MCM4 MCM7 MECP2 MED12L MED17 MED25 MEFV MEGF8 MEIS2 MEN1 MESD MET MFGE8 MFN2 MFSD11 MFSD8 MIB1 MIB2 MICALL2 MINK1 MIP MITF MKRN2 MKRN3 MKS1 MLC1 MLH1 MMAB MMACHC MMADHC MME MMP14 MMP9 MOCS1 MOCS2 MOGS MORC2 MOV10 MPC1 MPHOSPH10 MPI MPZ MRAP MRAS MRPL22 MRPS22 MRPS34 MRPS7 MSH2 MSH5 MSH6 MSR1 MSRB3 MST1R MSTO1 MSX2 MTAP MTERF3 MTFMT MTHFR MTMR14 MTO1 MTOR MTPAP MTR MTRFR MTTP MUTYH MVD MVK MVP MX2 MYH11 MYH14 MYH9 MYL3 MYO15A MYO18A MYO18B MYO5A MYO5B MYO6 MYO7A MYT1L NACC1 NADK2 NAGA NAGS NARS2 NAXE NBEAL2 NBN NCAPG2 NCAPH2 NCF1 NDRG1 NDRG4 NDUFA10 NDUFAF6 NDUFB8 NDUFC1 NDUFS7 NDUFV1 NECTIN1 NEDD4L NEIL1 NEK1 NEK9 NF1 NF2 NFATC1 NFIX NFKB1 NFU1 NGLY1 NIPAL4 NIPBL NKIRAS2 NKX2-1 NKX2-5 NLRP3 NME3 NNT NOG NOLC1 NOTCH1 NOTCH2 NOTCH3 NOTCH4 NPAS3 NPFFR2 NPHP1 NPHP4 NPHS1 NPM1 NPR3 NPRL3 NR2F1 NR2F2 NR5A1 NRAS NRL NRXN1 NSD2 NT5C2 NTRK1 NTRK2 NUBP2 NUP107 NUS1 NYX OAS1 OBSCN ODAD1 ODAD3 OLFM2 OPA3 OPRK1 ORAI1 OSBPL2 OSGEP OSTM1 OTOF OTOG OXA1L P2RX2 P3H4 P4HB PABPC1L PABPN1 PACS1 PACS2 PAFAH1B1 PAK3 PALLD PARN PAX1 PAX2 PAX6 PAX8 PC PCARE PCBD1 PCCA PCDH15 PCED1A PCNP PCNT PCSK9 PDCD10 PDE2A PDE3A PDE4D PDE6A PDE8B PDGFRB PDHX PDK2 PDLIM7 PDP1 PDXK PDYN PDZD7 PER1 PET100 PEX10 PEX12 PEX13 PEX16 PEX19 PEX26 PEX5 PEX6 PEX7 PFKM PFKP PGAM5 PGAP3 PHC1 PHGDH PHKA1 PHKG2 PICK1 PIDD1 PIEZO1 PIEZO2 PIGB PIGM PIGN PIGP PIGQ PIGV PIK3R1 PIK3R5 PIKFYVE PINK1 PITPNM3 PITRM1 PITX1 PJVK PKD1 PKD2L1 PKM PKP1 PLA2G6 PLAU PLCB1 PLCE1 PLCH2 PLD2 PLEKHA7 PLEKHG3 PLEKHG5 PLEKHM2 PLPBP PML PMM2 PMP22 PMPCA PMS1 PMVK PNCK PNKD PNKP PNP PNPLA3 PNPLA6 PNPO POC5 POGZ POLD1 POLE POLG POLH POLR3A POLR3B POLR3H POMGNT1 POMK POMT1 POMT2 PON2 POPDC1 POR POU2AF3 PPAN PPM1F PPM1N PPOX PPP1CB PPP1R13L PPP2CA PPP2R1A PPP2R3C PPP3CA PQBP1 PRCD PRDM16 PRKAB1 PRKACA PRKAG2 PRKAR1A PRKCSH PRKG1 PRKRA PRMT7 PROC PROP1 PRPF6 PRPH2 PRRT2 PRX PSEN1 PSMC3IP PSMC5 PSPH PSTPIP1 PTBP1 PTCH1 PTEN PTPN14 PTPN23 PTPRN PTPRO PTPRT PUS1 QDPR QRICH2 RAB18 RAB27A RAB3GAP1 RAB7A RAD51 RAD51C RAD51D RAF1 RANGRF RARS2 RASA1 RASGRP2 RAX2 RBCK1 RBM10 RBM20 RBM6 RBPJ RCHY1 RD3 RDH5 RECQL RECQL4 RECQL5 RELA RELB RELT RET REXO1 RFC2 RFT1 RFX5 RGR RHBDF2 RHO RIMS1 RIN1 RIPK4 RLBP1 RNASEH2A RNASEH2B RNASEH2C RNASET2 ROBO2 ROGDI ROM1 RPA1 RPL18 RPL27 RPS10 RPS10-NUDT3 RPS19 RPS20 RPS6KA4 RPS6KB1 RTEL1 RTN2 RUNX1 RUVBL2 RYR1 RYR3 S100PBP SACS SARM1 SBF1 SC5D SCAPER SCARB2 SCN11A SCN1A SCN1B SCN3B SCN4A SCN4B SCN8A SCNN1G SCO2 SCYL1 SDC3 SDHA SDHC SEC23B SEC63 SELENBP1 SELENON SEMA4D SEMA6B SEPSECS SEPTIN9 SERF2 SERPINB6 SERPINE1 SERPINF1 SERPINF2 SERPING1 SERPINH1 SERPINI1 SETX SFTPC SGCA SGCD SGCE SGSM2 SH2B1 SH3BP2 SH3PXD2B SH3TC2 SHANK3 SHH SHMT1 SHOC2 SHOX SIGMAR1 SIRT2 SIRT3 SIX5 SKI SKIC2 SLC11A2 SLC12A3 SLC12A4 SLC12A5 SLC12A6 SLC16A2 SLC17A5 SLC17A8 SLC19A1 SLC19A3 SLC1A2 SLC1A3 SLC20A2 SLC22A23 SLC22A3 SLC24A1 SLC25A1 SLC25A15 SLC25A19 SLC25A22 SLC25A26 SLC25A35 SLC25A4 SLC26A1 SLC26A3 SLC29A3 SLC2A1 SLC2A10 SLC34A1 SLC35A1 SLC35A2 SLC35A3 SLC35C1 SLC39A13 SLC39A14 SLC39A2 SLC3A1 SLC46A1 SLC4A1 SLC4A2 SLC4A3 SLC52A2 SLC52A3 SLC5A1 SLC5A2 SLC5A9 SLC7A9 SLC8A1 SLC9A6 SLCO2A1 SLIT2 SLMAP SLX4 SMAD3 SMAD4 SMAD6 SMARCA2 SMARCA4 SMARCAD1 SMARCB1 SMARCC2 SMC3 SMG1 SMO SMOC2 SNAP29 SNCA SNIP1 SNRNP200 SNRPB SORD SOS1 SOST SOX10 SOX11 SOX17 SOX2 SPAST SPATA22 SPATA33 SPEG SPG21 SPG7 SPIB SPOCK3 SPRED1 SPTA1 SPTBN4 SRCAP SRD5A3 SRRT SRSF1 SSUH2 ST3GAL5 STAG3 STAT1 STAT3 STIL STK11 STK38L STRA6 STRADA STX11 STX16 STXBP1 STYXL1 SUCLA2 SUCO SUMF1 SUOX SURF1 SYBU SYNE2 SYNJ1 TACSTD2 TAF10 TAF15 TAF6 TALDO1 TARDBP TARS2 TATDN1 TBC1D24 TBC1D30 TBCK TBK1 TBL2 TBX1 TBX20 TBX3 TBX4 TBX6 TBXA2R TBXAS1 TCF3 TCF4 TCF7L2 TCIRG1 TCOF1 TCTN2 TDP1 TDRD7 TEKT2 TERF2 TERT TFAP2A TFG TFR2 TG TGFB2 TGFBI TGFBR1 TGIF1 THAP1 THAP11 THRB TIA1 TIGD1 TIMM50 TIMP3 TJP2 TK2 TLK2 TM7SF2 TMC1 TMC6 TMCO1 TMED5 TMEM127 TMEM132A TMEM147 TMEM151B TMEM216 TMEM231 TMEM237 TMEM240 TMEM94 TMPPE TMPRSS2 TMPRSS3 TMPRSS6 TNFRSF13B TNFSF11 TNFSF12-TNFSF13 TNFSF13 TNNC1 TNNT1 TNNT2 TNRC6A TNXB TOM1 TOP1MT TP53 TP53BP2 TP63 TPGS2 TPM1 TPM3 TPP1 TRAF3IP2 TRAPPC3 TRAPPC4 TRAPPC9 TRDN TREH TRIM28 TRIM32 TRIM37 TRIM8 TRIOBP TRIP11 TRIP4 TRMT5 TRNT1 TRPC6 TRPM1 TRPM4 TRPM6 TRPV3 TSC1 TSC2 TSEN2 TSEN54 TSLIG3C TSPAN12 TSPAN31 TSPEAR TSR3 TTBK2 TTC19 TTC21B TTC7B TTC8 TTF1 TTI2 TUBA1A TUBB3 TUBB6 TUBB8 TUBG1 TUBGCP2 TWNK TXNL4A TYK2 TYMP TYROBP UBA5 UBE2A UBE3A UBE3B UBIAD1 UBR1 UBTF UMPS UNC119 UNC13D UNC50 UNG UPF1 UQCRQ URB1 UROS USH1G USP42 USP7 VAC14 VAMP1 VAMP8 VARS2 VAX2 VCP VDR VEGFA VHL VIM VIPR1 VKORC1 VLDLR VPS13B VPS33A VPS33B VPS53 VRK1 VSIG10L2 VWA1 VWA2 VWF WAC WASHC5 WBP1L WDR11 WDR19 WDR45 WDR62 WDR81 WDR90 WFS1 WHRN WNK1 WNK4 WNT10B WRAP53 WWOX XIAP XPC XPNPEP3 XPR1 YAP1 YARS1 ZBTB18 ZBTB47 ZC3H14 ZDBF2 ZDHHC24 ZEB2 ZFAT ZFYVE26 ZMYND10 ZNF142 ZNF276 ZNF341 ZNF423 ZNF462 ZNF687 ZNF711 ZNF740 ZNF778 ZNRD2 ZSCAN10 ZWILCH
